Source: Rummagene, which extracts columns of genes from supplementary tables. Genes are given as human symbols even where the study used another organism, and not in the table's order.

Genes (7): CHMP1B CENPE TACC3 PSRC1 DUSP1 KIF18A PTTG1
Column: Table1.docx-0-Gene_ID; Table1.docx-0-Gene_name

Paper: PMC12098639
